Gene lists read by software from the paper's tables and supplementary files (Rummagene). Names were converted to human gene symbols, whatever the organism studied; row order is not kept.

Genes (32): ACKR1 ATP1A1 BICD1 DOK5 EDAR EXOC6B FBXO31 GRM8 HERC2 KCNMA1 MAP3K19 MCM6 MVD MYH15 MYLK4 NAV2 OCA2 PRTG RAB3GAP1 RCL1 SERINC5 SLC24A5 SLC39A4 SLC45A2 SLC9A8 SPTBN1 SRMS THSD7B TMEM131 UPK3B ZAP70 ZRANB3
Column: NIHMS50091-supplement-1.pdf-23--_1; NIHMS50091-supplement-1.pdf-23-ENSG00000214776
Caption: sampled from 14 populations drawn from Europe, East Asia, sub-Saharan Africa and the Americas (**Figs. S1**)

Paper: PMC3498066
